Gene lists read by software from the paper's tables and supplementary files (Rummagene). Names were converted to human gene symbols, whatever the organism studied; row order is not kept.

Genes (74): ACTN4, KRAS, FGFR1, RYR1, MYOZ3, TCF7L2, SYNE3, BMP1, MYBPH, CHORDC1, MYBPC2, TNNT1, ALDOA, DCT, GNG5, RAB11A, MYH1, WASF2, SDC4, SLC8A3, SGCA, KDM5B, KLHL41, KRT19, NEB, MAPK12, MYL3, SCO1, SYNE2, HIPK2, RPS19, CDC5L, ADM, ACVR1, CRIPT, F11R, ATP2A1, SCIN, RPS2, TCF4, GSN, ACTA1, NEXN, MYL1, CTNNB1, MYH4, S100A13, RAPGEF2, MYL4, HSPB1, TCAP, ASAP3, PNMA2, SGCG, MYBPC3, ARHGEF10L, RAB10, FLNC, SMPX, NMRK2, CAV3, ACTA2, SOD2, MSTN, SNTA1, SHOX2, LMOD3, S100A10, BAG3, MKKS, CAPZB, MYH2, MYH13, MYOG
Column: 12864_2021_7677_MOESM10_ESM.xlsx-OTMM36_vs_OTMM40-Unnamed_1
Caption: growth and exercise, including MyoD, MyoG, MYF6, KLHL40, KLHL41, ALDOA, OBSCN, and TPM3 (Table **S6**)  Additional file 10: Table S6. DEGs related to muscle growth and exercise in seven comparable groups

Genes (77): GADD45G, CTNNB1, MYO18A, NPC1, MYH7, SMPX, ETV4, MYBPC3, MYOM2, CAV3, TCAP, MYBPC1, MIA, SCN1B, VEGFA, MYH4, ABRA, SRPK3, TRDN, MYH6, HTATIP2, LMOD3, ATP2A1, ACTA2, ELF2, ITGA7, NMRK2, APP, ABCC9, SGCG, MYOZ3, ILK, ACVR1, PARK7, LOXL3, TNNT1, MROH1, KRAS, DCTN1, MMP2, MYL1, MYBPH, NRAP, SCN2B, SNTA1, TBCB, ACTA1, CDNF, PECAM1, FLNC, TIPARP, PURA, OBSL1, CAPZB, MYOCD, TYMS, MYH1, COPS2, MYO18B, KRT19, BAG3, ALDOA, PPP1R13L, PBXIP1, MEF2C, TXLNB, AFG3L2, CALD1, CASQ2, CACNA2D1, HSPB1, MYOM1, HIPK2, EDF1, MYH2, PRKG1, HSPG2
Column: 12864_2021_7677_MOESM10_ESM.xlsx-OTMM40_vs_OTMM42-Unnamed_1

Genes (32): ACTA1, CHTOP, CSRP3, SCN2B, MYH1, TRDN, PLAAT2, EPDR1, MYOC, TNFRSF1A, KLF15, ADM, FLNC, NRAP, MSTN, FGFR1, SYNPO2L, ABRA, LMOD3, TCAP, MYL4, TTN, SCN1B, MYH4, SLC25A33, DPT, SHMT2, NPC1, MYH2, MYL11, ANKEF1, PLCD1
Column: 12864_2021_7677_MOESM10_ESM.xlsx-OTMM42_vs_OTMM45-Unnamed_1

Genes (77): SNTA1, FKTN, TXLNB, HSPB1, COL5A1, SCO1, XRN2, NMRK2, MYBPH, MYBPC1, MYOM1, SYNE1, FLOT2, CHORDC1, MYO18A, MYH4, MYH7, ACTA2, ANXA6, ZFHX3, MYL2, COL1A2, FAM20C, MYL7, RPS2, NAA35, PARK7, BOC, SYNC, IQGAP3, MYOZ3, TNXB, FAM20A, CAPZB, ANXA5, MYBPC2, PPARG, CAV3, ANK2, DNM1, FGFR1, CASQ2, CSRP3, MYH6, ACTA1, SYNPO2, SLC25A33, KAZALD1, SGCG, MYBPC3, RPS19, MYH1, DNPH1, NEB, KLF4, TMSB10, MYL1, TNNT1, KRAS, MSTN, ADM, ILK, MYL4, HIF1AN, SLC2A4, MYH2, GAS1, PPP1R13L, EXOSC4, MLIP, APP, SAP30, TYMS, PNMA2, COL6A3, IGFBPL1, MAPK12
Column: 12864_2021_7677_MOESM10_ESM.xlsx-OTMMH1_vs_OTMMH2-Unnamed_1

Genes (107): FKBP1B, DPT, MYOM1, TMOD3, EZR, MYL11, RAB11A, MYH2, TNNT3, COL5A1, TYMS, CAV2, CSRP3, MYH9, SAP30, PYGO2, ADM, GAS1, RYR1, ACTA1, NMRK2, SYNPO2L, FLNC, SOCS3, WDTC1, PLEC, MYOG, FAM20C, KRT12, COL6A3, CALD1, LGALS1, COPS2, LMOD3, NEB, MYO18B, DNM1, TIPARP, PRR14, DYNLRB2, KLF4, WFDC1, PNMA2, SLC8A3, RPL35A, SERPINH1, FKRP, BAG3, CAV3, UTRN, NEXN, SOD2, MYH6, IQGAP3, RPS19, CREB3L3, KRT13, MYH7, MYOCD, CHORDC1, SCX, OBSL1, IGFBPL1, CAV1, TNNT1, CASQ2, ACTA2, ANXA6, EHD2, YEATS4, MSTN, PPARG, NSMCE3, MYH4, MYL1, DCTN1, SAFB, SYNE1, MYOZ3, LMOD2, MYBPC3, KAZALD1, TCAP, HSPG2, SYNC, MYBPH, FERMT2, LCP1, FGFR1, ABRA, ARHGEF10, MYL4, APP, CYP3A7, ZFHX3, MMP2, GLG1, MYH1, MYL7, SYNE2, HSPB1, HIF1AN, URI1, MYL2, MYO18A, TPT1, MYOM2
Column: 12864_2021_7677_MOESM10_ESM.xlsx-OTMMH2_vs_OTMMY1-Unnamed_1

Genes (105): FBXO40, FLNC, ALDOA, MYBPC3, FRYL, MYLK2, TRDN, DPT, MICAL3, ARHGEF2, TRIM54, MYOC, ACTN4, FERMT2, PITX2, CUL3, KLF15, JMY, EFS, TF, STAC3, MYL2, EEF2, HEXB, VCL, SLC4A7, NEB, MYBPC2, MYL11, PYGO2, PLEC, PTK2, FAT1, TMEM201, SORBS1, LMOD2, ARPC5, ARHGAP17, ROCK2, SMAD3, NMRK2, SLC8A3, MYO18B, RPL35A, PDE4DIP, TRIM63, KCNN2, FLNA, TCAP, TBX4, ACTA2, LCP1, MYL12A, SAP30, STUB1, TPM3, TARDBP, MYL4, MYH7, CAPZA1, MYO5A, GSN, TYMS, MYH8, LMOD3, DCTN1, HIPK2, MYH9, CFL1, TLN2, PNMA2, SYNPO2L, GAS1, SCN1B, MACF1, AGTPBP1, ASB2, MICAL2, LDB3, RYR1, SVIL, RHO, HSPG2, MYOM2, OBSCN, MSTN, MYH4, ACTA1, COL1A1, DYNLL2, LDHB, DNAJB6, OBSL1, SLIT2, SOCS3, DYNLRB2, TCF15, CAV3, EZR, MTOR, MYO18A, SYNE2, MYH6, PPFIA1, TTN
Column: 12864_2021_7677_MOESM10_ESM.xlsx-OTMMY1_vs_OTMMY2-Unnamed_1

Genes (17): PDK4, SLC2A4, NCOA5, PPP1R3C, SLC8B1, PRKAG2, HPGDS, ACACB, PNPLA2, PCK2, PPP1R3B, CEBPB, MLYCD, NOCT, CAV3, PLIN2, GM2A
Column: 12864_2021_7677_MOESM12_ESM.xlsx-Table_S8-Unnamed_4
Caption: which was up-regulated at 3-month-old, all the other genes were up-regulated at G45 (Table **S8**)  Additional file 12: Table S8. DGEs related to glucose and lipid metabolism at the G45 vs 3-month-old group

Genes (6): MYL11, DNMT1, MYH4, RPL32, MYF5, MYH8
Column: 12864_2021_7677_MOESM16_ESM.xlsx-Table_S11-Table_S12_qRT-PCR_primers_for_mRNAs
Caption: L32 was used as the internal reference. The primer sequences are listed in Table **S12**  Additional file 16: Table S12. qRT-PCR primers for mRNAs

Genes (1700): AIMP1, NSRP1, VDAC3, SPOCK3, TMEM131, EIF4G2, RPL26, RPS6KB1, HSP90B1, DCT, NGEF, COPS9, CBX7, UBL3, RNF112, DST, TMEM37, CACNB1, SREBF1, AKIP1, DHRS3, RPS15, TCF7L2, TRNAU1AP, CLIP1, COL6A3, KCMF1, ATP5MG, COQ3, DCPS, BOLA2, KDM1A, RNASEH2A, POLR2I, TNNT1, BPTF, COPA, NFKBIE, PTBP1, DHRS12, SCUBE3, XPNPEP2, RPS28, MRPL44, PGM1, MPHOSPH10, EIF2B4, MTCH2, STARD10, GMPS, PGBD4, GALE, MPC2, BMPR1B, ZMYND8, GAS2, MTMR3, RNF31, PAIP2B, NDUFB9, CPSF3, COX7B, NDUFS5, MKKS, HMOX1, WASL, NFKBIA, COQ7, KIF1C, BCAM, PLCXD1, THBS3, MGST2, ITM2A, AGMAT, PCBD1, USP2, CRLS1, HAUS7, ERGIC2, LUM, CASP6, TP53RK, CHMP2B, HSPA4, FBN1, FUS, MRPS18A, SVBP, USP14, SLC35F6, NPC2, RPL21, CNNM3, TERF2, SUGP2, MSRA, SDCBP, SCARA5, NME3, RPLP2, LARS1, ECPAS, GMDS, MICOS10, LGALS3, EOGT, TYR, ACACB, SURF4, SYNPO2L, RPS9, RNF113A, PFDN5, ACTA2, CCT7, TOX, CHST11, SGCA, BAZ2B, RSU1, UBR4, ITPKB, MT-ND4, PDHA1, ERI1, UBE2G1, SRSF6, MLANA, HS3ST3A1, NRBF2, POLR1C, PEPD, DTNBP1, NAA25, ATRN, CEP68, COA8, EIF5B, YWHAH, GART, HSPA8, HAUS2, PPP1R8, SRP9, COMMD7, CSTF2, DDI2, TSPAN5, TXNDC9, SLC22A31, ALDH1A1, TBX3, SCN2B, FAT4, CLIC1, WFIKKN2, PEX19, RRAS2, RPL39, GNG3, ASMT, ZFHX3, UBE2L3, GLO1, RPL35A, S100A6, ZDHHC2, UCHL5, PGP, NDUFS2, CACNG1, PIK3C2G, CASK, TUBB4A, ST7, ATP5F1E, PYGB, PLCD1, PTPA, MMP28, TRIM27, DDX27, MAPKAPK3, RPS26, FBP1, NCAPD3, TROAP, DMRT2, IDH3B, PYGO2, KLHL38, BAX, LUC7L3, PCDH18, YWHAB, SUB1, UTP18, RAB18, RAD51, PPP2R3B, ADRM1, SH2D7, PSMA1, CDC50B, DDX5, DDX19B, CRYBG3, COL6A2, GOT1, DHX36, INPP5A, ANGPTL7, KERA, FXR2, RPL28, S100P, NCOA4, MXRA5, SPEG, CDCA7, SS18, ANAPC7, EZR, SRPRB, SFPQ, ZHX2, GPX2, MYO18B, SRPK2, VCF1, SEC24C, ISCA1, NOS3, COX8A, ECHDC2, RPL31, ACO2, DKK3, AVPI1, ACVR1, DNPH1, TGS1, NNMT, CLDN7, RPL30, FKBP1B, PDLIM4, ARHGEF10, CLPB, REV1, ANP32E, ATP5MC2, RPL36, IPO9, CANX, UBE2B, SRSF4, ATP5F1D, FKBP7, TMEM94, ERV3-1, RAB10, NOC2L, ARHGEF2, RPL18A, APOO, SLC44A3, REEP5, NSA2, RBM39, CCDC59, ATP5F1A, NCOR2, FBP2, TLE4, TIGD1, SMG5, CALCOCO2, QDPR, MROH1, PMEL, POLA2, KDM3B, SLC25A12, PDE9A, SRPX, GPD2, CAPZB, MLKL, PCDHGC4, UGP2, RPP38, MFAP4, FARP1, SVIL, TCF4, ESYT1, APP, RPL38, MIMS2, MT-CO1, EMP2, CHCHD2, VIT, MACROH2A2, PLTP, PRKAR1A, PIGF, EIF4G1, CLDN4, UPB1, CD81, HSPA1A, SMTNL2, TECR, SDC3, TMEM233, EDAR, USP34, NANS, PARK7, GTF2H5, ARHGEF10L, GPATCH1, UGDH, ACYP2, SULT1B1, SF3A3, TIPARP, RPL8, RBL1, ECE1, MRPL42, CPZ, DPM3, DDX24, FAM20A, KTN1, ZC3H15, HDAC10, PIP5K1A, NCK1, ACKR3, RNF11, TMEM106C, CDC7, FUCA1, SLC25A34, MRPL53, PBRM1, RPS27, RPS17, PGM2, MAEA, CCNT1, CAPN1, MYOZ1, TCEANC2, NUP155, TTI2, PRSS8, CTXN3, PLIN2, PPP2R1A, PPP1R1B, VPS4B, ABCA2, PSMC4, ENTPD5, CTDSP2, PDE12, ADSL, PRDX5, CYP3A7, COX6B1, VPS28, PTPN2, C11orf96, GJC1, FGD6, MGP, PAPOLA, SURF2, ACTG1, GCLC, DDIT4L, ARHGDIB, GANAB, ERAP1, PFDN2, PDE4DIP, SEC14L1, PFDN4, PNP, NDUFB5, PPARG, MRPS16, PEBP1, PCGF6, LMOD3, PPFIA1, CRIPT, RSL1D1, ERI3, POLR2M, AKR1C3, RIMBP2, YME1L1, NDUFS8, BCAT2, CLEC2D, CIAO2B, LAS1L, EIF2AK4, ATPAF2, NRDC, NINJ2, PLPBP, MT-ND5, TUBA8, RGS5, NDUFB10, MEIS2, NUDT5, LYVE1, IGBP1, INMT, RBP7, RPL23, SAT1, MT1B, CCDC127, RNF213, NFYA, BDP1, FAT1, EYA4, TCAP, PSMD4, TIMM10, JARID2, CYLD, CETN3, SNRPB, TYMS, LMO7, HOXC10, EMC8, UFD1, HEATR3, DNAJB11, GYS1, DCTN3, RAB25, TTN, ARL9, WDR82, GBX1, TXN, RPL10, DYNLL2, ERP44, HMGB3, DPT, STRIP2, COL12A1, DCAF5, GLUL, TMEM59, SRP72, ACIN1, LCP1, CST8, KANSL2, PSMB6, HGD, RAD23B, PAPLN, AKR1D1, SMIM11, GLRX2, SLC16A3, ASB16, GRWD1, KGD4, SLC2A4, ZNF319, PTGFRN, DDAH1, HERPUD1, NDUFA10, ASAP2, GABPB1, AMPD1, ATP6AP2, PWP2, PHB1, CCDC86, CKAP4, SENP8, CLDN5, MAP4, ART1, IFI35, SYNE2, PMP2, NLRP3, TRMT10B, C1orf53, SUPT20H, COXFA4, NOLC1, PIGH, CAND1, SNRPG, A2M, COX17, ENTPD8, CAP1, MTR, PDF, TRIM54, TJP2, MYL11, HSPB8, MYL1, DENND2B, TMIGD1, FAM120A, KLF15, ALPL, PTGR3, MRPL37, RPS27L, GTF2IRD2B, DOCK9, SYNPO2, MRPL39, SLIT2, B3GNT2, OPTN, FRYL, NFATC1, RCE1, DDX49, GPN1, PHLDB1, PTRH2, MEA1, RPS12, PERP, SMPX, SLC1A5, ANGPTL1, RNF25, SEC61A1, MYEF2, ROR2, PARP15, R3HCC1, GPATCH8, CLASRP, UTRN, NDUFS3, TDG, PPFIBP1, HDGF, FITM1, SCG5, PPFIBP2, NMRK2, VEZF1, ERH, NEXN, LDHA, GSTT1, ARCN1, IRF1, RPL18, TMPO, CBX3, GPD1, RRP1B, RANGRF, AZI2, CDC23, DDX23, SF3B5, BTBD19, SLC25A3, PCMT1, RPS20, DHRS7, RPL37A, SAT2, UQCRC2, CENPE, TM2D1, MIS12, TSN, PRNP, MDN1, PSAT1, PLAAT2, ARHGAP28, CDC73, MINK1, KAT6B, TBC1D10A, NDUFA5, NDUFA12, NCSTN, SERPIND1, SNX12, CSNK1A1, CISH, PSMD1, CTBP2, VCL, KIF20A, RPL13, GFPT1, APOOL, NCAPG2, TAF11, CHCHD10, MGST1, SRL, MYOZ3, IFRD2, JMJD1C, RIPK3, KRT13, CACTIN, PABPC4, POPDC1, RAC1, PARP14, POPDC3, TMBIM6, SERPINB6, PDHX, RACK1, GALM, HSPD1, NOP58, OSBPL11, UBE2J1, TNNC1, CMC4, PRPF38B, SEC24A, DTYMK, MMADHC, TSPAN13, FBN2, PMVK, HNRNPDL, PALM, ARL6IP5, RPS2, PRDX2, RPL36A, FUBP3, AP3S1, TBC1D15, FBF1, FCGBP, CDC16, DEPDC5, SNX7, SETX, CTSS, MRPS22, CHMP5, RBFA, SDHAF4, COPG1, FCF1, MRPL32, MAOA, EIF2S3, TNPO3, WFDC1, NDUFA9, LMAN2, HARS1, TCIRG1, FBXL6, ZNF706, LAGE3, UBE2I, HDGFL3, ACTR1A, PARG, PPP1R14B, PLRG1, SRSF10, AVEN, PIEZO1, ATP2A1, INTS10, HIC1, PLS3, ABCB10, UBL7, MRPS21, MT-ND3, TAAR1, DLAT, KIF2A, SNTA1, RYR1, THRAP3, BAG1, DNAJC9, BCL6, TMSB10, PMM2, PHPT1, BMP1, TMEM200B, TRPM7, ARHGAP5, COPS2, MRPL11, TMOD3, RAB6A, MIA, PPM1L, RAB5C, POLR3C, POLDIP2, REEP1, FAM53A, LRRC20, ZNF622, NMRAL1, CASQ2, RTN4, TP53BP2, UBE2D4, SEPTIN10, GBP6, SEMA3C, SPOUT1, RPS15A, EIF4E, RPL35, RAB35, C1QA, CHTF8, RPL24, PTGES3, CTNNB1, CHIC2, DAPK3, EXOSC3, OTOS, VWA5A, CTSA, KRT12, RPL6, LASP1, PYGM, DNAJC1, RAB5B, VTI1B, IDH2, MGAT2, SMIM20, CPNE8, CHTOP, ASB15, YWHAZ, SH3GLB2, LIPH, EPC1, SEC23A, BOLA3, SMARCA2, AKAP9, PET100, PPWD1, ZNF423, DKC1, UBE2R2, AHNAK, HCCS, EPB41L2, MRPL2, POR, GNG5, EIF4G3, HOXC4, CAMK2D, MAP1LC3A, FAM241A, MLLT11, DAXX, SDC2, MAT2A, TSPAN3, BLTP1, LOXL3, DDX47, NLRP12, HSPB7, CDC5L, TOP2A, SDHC, CEBPB, PPCDC, TSPYL4, NTPCR, TBX15, ALKBH3, MRPL10, VMA12, YPEL5, SYNCRIP, DNAJC8, SEC62, COL9A3, USP38, TIMM50, CAB39, CRISPLD1, DBN1, SYTL2, MRPL43, GOLT1B, DAP3, LRPAP1, POP7, SOCS6, MRPS18C, COX5A, PXDC1, GNGT1, AFDN, AP3M1, MYOG, TMED10, PLEKHM2, HIRA, LRRC47, DNMT1, NDUFC2, PRKACA, U2AF2, MON1A, NDUFB6, MSH6, STIM1, HNRNPK, RBM25, EIF2B2, L3MBTL3, TMEM87A, PNMA2, NDUFA11, CYTH1, RBP4, FAM20C, GPX4, CKM, BZW2, ATP6V0B, HDHD2, NHERF1, ATP5PD, PURA, UBL5, NDUFV2, SLC16A6, AKR1C1, CCPG1, TACC2, NFKBIZ, TAF10, RGS16, BOLA1, CRABP2, RBMX2, MGST3, PSAP, PTPRJ, AP1AR, SH3BGR, SCOC, PPA1, MTHFD2, UBA52, DYNC1H1, KIAA1217, ZFP36, PTPRU, METAP2, MCFD2, TMED7, BIRC3, EIF2S2, UBE3C, PPP2R2A, CKAP2, FLVCR2, EEF2K, ADPRH, PDXK, NDUFS4, TFDP1, UQCR10, XRCC6, FGFR1, GGNBP2, UQCRB, COL4A5, KIF20B, TMEM131L, DNAJC7, CAST, TUBA4A, GNL2, ST13, KDM5B, DUSP11, C19orf47, MST1, SMIM30, PPP1R17, MRPS6, TBCB, NDUFB3, TXN2, SLC2A1, PCDHGC5, TUBB4B, AK1, ACTR10, MARK3, SCIN, GRPEL1, HSF1, PUM3, PRDX3, UTP14A, WDR13, PSMB2, TRMT1L, WWC3, SLC25A27, ATP5MF, GET1, AGL, EGFL8, PLPP1, GTPBP4, MYO6, TOMM7, MRPL12, RPL32, PLEC, ALDH2, NDUFS7, CDNF, UQCRFS1, PABPC1, PRKD1, CAAP1, SYNE3, EIF2B3, MRPL9, SMARCA4, NQO1, RNF34, THSD4, TRIM8, BAG3, SMARCE1, RAI14, FLNA, POLR2B, PRPF40A, ORC5, RFC2, MMP13, PTPRZ1, PRPS1, CES2, MPI, COX4I2, FUCA2, NDUFV3, MT-ND1, LSP1, SLC2A9, ARL6IP4, MSL3, U2SURP, TJP1, IFI30, ZNF219, ZSWIM1, MICAL2, SAFB, HAT1, SPTAN1, MAP3K7, RPS23, LPCAT3, CYC1, WASF2, MT-CO2, DNAJC19, SLC37A4, HSD17B10, TSNARE1, CACNA1G, HAX1, UBQLN4, TEFM, PRKAG3, TRMT61B, GPC5, SYPL1, SOD2, SEC31A, CORIN, IFT25, LGALS4, KLF3, ANKEF1, DLGAP5, CRYAB, NDUFB7, PRIM1, MYBPC2, RPLP0, OBSL1, ERVFC1, ZC4H2, NDUFA6, RSF1, SGCG, JTB, TNNT3, RPL17, RUBCNL, PTPRS, CCNL1, MVB12B, SHMT2, SLC40A1, LRIG3, MRPL14, MAPK6, COL11A1, HSPE1, RTF1, RGS10, AP1M1, DLST, ASB5, UFL1, HBB, MICAL3, APCDD1, CDH13, TBXAS1, RPL29, MBD3, TMBIM1, CAPN2, PKIG, STK38L, ALG3, NUDCD3, MAST2, C1QB, RBBP5, PDE4B, INO80C, MAP2K7, CAPNS1, RPL23A, UQCR11, CASP1, CNOT8, KRT7, NTMT2, SLC25A33, PI16, RIDA, CCNG2, RPL37, ANO5, TSC22D2, ANAPC13, GALNT1, SLC25A28, MYBPC3, SGCB, KIF21A, WDR74, ATP1A2, MRPL55, NOP14, MYCBP2, GCH1, YIPF4, INKA1, NUP133, ANXA3, NIPBL, UCKL1, GAPDH, CDC37, ALPK3, EFNA2, NSMCE3, ZMYM2, HNRNPH1, DYSF, MATN4, RAB14, HIP1, ANKRD28, COQ8A, TNFRSF12A, MCCC2, WBP1, NTAQ1, PRKAG1, TRA2A, IRAK4, GABARAP, CLIC3, CNOT3, RBX1, NUCB2, COL1A1, CEBPD, CYRIB, MKLN1, USP13, HNRNPA0, CHAMP1, RPL3L, FAM162A, SYPL2, UQCRC1, UMOD, SART3, TOMM6, AFG3L2, CHD1, SF3B2, HPRT1, AUTS2, SF3A1, BSG, SYNPO, SERTAD4, SMU1, RAB11A, PTPRK, FABP6, TOP3B, TAF15, OBSCN, FXYD1, SLC3A2, DMAC2L, ADAM12, ARPC1A, PPDPFL, MYH10, VIL1, COX6A1, TIMM17A, ARHGEF15, AP1S2, TUBA1A, CENPU, COL17A1, ADAP1, BCL2L13, HSPB1, DEK, SLC8A3, ZNHIT6, CDC42, HACD1, P4HA2, BUB1, ACTN4, CLDN1, CHGA, NDUFB8, ATG9A, UBAP2, ATP5MC3, DNM1, PEBP4, HAPLN3, TP53BP1, BRPF1, NT5E, MRPS33, ACAN, TMEM115, GP2, TOP1, SUPT6H, AP5S1, NAA15, IP6K1, RNLS, ANKRD27, ANXA4, NDUFB2, TOB2, LEPROT, TWIST2, WARS1, RPS16, DYNLL1, GMEB1, GFUS, XPOT, COL1A2, ELOC, HOXA11, LIMS1, OAZ2, ILK, LIX1, NDUFA8, RTKN, ORC3, CCNC, PNN, COX16, NMNAT1, UBB, MYH13, SULF1, MRPL16, RPS21, MRPL49, ANKMY2, PSME2, GLT8D2, FIBIN, PRKCSH, CAV2, PPP3CA, ZDHHC16, PBX1, NNT, HINT1, GSN, GYG2, MIEN1, ATP1A1, ITM2B, PGM5, PGAM2, CDK11A, SRSF11, RNF5, C4BPA, RPS25, FBXO42, S100A16, POSTN, CCNG1, MRPS28, C3, GPI, CDK13, MSH2, PDSS1, ULK2, SERPINF1, FNBP4, HBP1, ZFYVE27, TRAPPC10, TOP2B, HERC4, MIF, TRAPPC4, MYH4, RNF43, MMP2, HNRNPD, FAU, RABGAP1L, MRTO4, UTP23, APOBEC2, CAMK2G, EEF2KMT, ZNF106, LTBP1, KRTCAP2, ATF5, FRG1, MSTN, ANK2, RIPOR2, CTNNA1, HSP90AA1, CNIH1, BCHE, TYRP1, ATN1, NUDT2, GTF2I, RAC2, CHORDC1, ZNF783, FABP1, ACADVL, CNMD, CALD1, MRPS5, RIOK3, EMID1, UBXN6, KLHL31, WWTR1, FLNC, OAT, FSTL1, ATG12, HIPK2, RPRD1A, TBCEL, MPC1, UPK2, MYH9, H1-10, DEDD, UHRF2, SH3GLB1, IQGAP3, TM9SF3, VPS52, EAF2, SRPK3, LARP6, HERC3, GTPBP2, STRIP1, LYZ, PLEKHA3, HELLS, ASB6, DUSP7, PINX1, MRPL35, NEB, UTP11, TVP23B, ADGRV1, NPC1, ECM2, ELF2, FDPS, OCIAD2, OMA1, DIAPH3, EIF3F, CCNB3, JMJD4, MRPS17, MCL1, NEURL2, TRIM39, SHOX2, ANXA1, MYBPH, MYL4, CNN1, ADM, VPS39, KAT5, NRBP1, KCNMB4, MKX, WDR20, HOXA9, LRRC17, GRHPR, ANGPTL2, ACAD8, PLEKHA4, ATP6V1D, NDUFB4, SEMA3D, TENM3, PPL, GJA5, TIMM17B, NACA, OTULIN, COX6C, LOXL1, RPS11, SLC25A11, XRCC3, SGCE, TMEM60, UBE2E2, FKBP9, RBM12B, NFE2L2, MAPK12, LSM3, MRPS30, PRKAA1, BRD7, ABCC9, RETN, CLPP, VCAN, LTBP4, DFFA, SHOX, KLHL41, CBS, SNN, MLF1, LAMA3, TTF1, HOXA10, PIK3IP1, UFM1, S100A10, MPPED2, MT-CO3, PATZ1, ZFC3H1, PRDX1, PTPMT1, PGRMC1, IST1, IPO4, DAO, POLE2, HSPG2, RPL27, APCDD1L, ABI3BP, POF1B, ADH1A, MFAP1, PGM3, ACTA1, CDC42EP4, SAP30BP, ACAA2, USO1, B4GALNT2, TTC32, NDUFA7, PAM, HSP90AB1, FAP, NT5C3A, FAH, TRIM55, ATP5PB, ADAM10, F11R, NUP50, CACNA2D1, DHFR, SCAMP3, FBXL20, RAB32, RPF2, NFIX, MSTO1, PPCS, WDR83OS, PLAC9, RNF7, ASB7, CHPF2, BZW1, IMMT, MARCHF7, TRAPPC8, GRP, BIRC6, CISD1, SNX2, HIGD2A, HNRNPUL2, CLCN1, LRTM1, SNRPB2, RPS14, ASAP3, SDC4, C17orf67, MVD, MTRF1L, NTN1, ABHD14B, SNW1, GNL3L, CETN2, RASSF2, ASB12, ANXA6, TMEM14C, FABP7, POLR2L, NPHP1, MS4A8, FBXL18, SEC13, SH3GL1, YEATS4, GUF1, ANGEL2, CNN2, SRSF5, PLIN3, HMGB2, DERL1, TNC, SIK2, ADH4, FRA10AC1, CDH11, F10, BCLAF3, HIGD1A, HIBADH, CTSC, RPS8, CHADL, S100A13, STARD8, TEKT1, MT-ND2, CFDP1, NDUFB11, PEG10, DMXL2, VWF, PRC1, BTN1A1, MYH1, AP3B1, TRDN, MYH8, LDHD, GATB, FBXO7, RPL12, ANXA11, SCO1, TMEM70, ASPM, YIPF7, PTRHD1, MRPL13, RILPL1, NEK7, EVPL, TM9SF2, PLN, NDUFAF6, FHL2, NIPAL3, SETMAR, PRKAB1, OST4, USP7, ROMO1, LTO1, PRPF39, TMEM250, UPF3B, IQGAP1, SYAP1, FILIP1L, SH3GL2, RIOK2, KRT19, DBI, TGM1, WBP11, CRIP3, UPRT, SMIM3, ZFYVE1, HSF2, KRAS, PDGFC, TCERG1, RAPGEF2, ZFP91, MYH2, GAN, ATP6V1H, HMGCL, ATG2B, SDR39U1, CLEC3B, ADAMTS1, ORC1, CCNB2, MTLN, GDPD1, PREB, COG1, RPS10, HNRNPH3, MRPS14, RGMA, LATS1, ERG28, RHOC, LIG3, SEC22A, SVEP1, SSR3, MRPL27, RFX5, RBM34, HDAC1, CAV3, TXNDC5, SLC31A1, TMEM119, SUMF1, TSPAN2, CLPX, FBXW9, SMYD1, PLEKHA5, FGFBP2, SELENOW, TMSB4X, FAM3A, CHP1, GTF2H3, TGFBI, NCBP2AS2, UBE2H, PEX11B, HNRNPR, ALDOA, EIF4A1, NDUFV1, ARPIN, ANGPTL4, SLC29A1, NUDT8, BAG2, RPL34, EPCAM, SLC25A20, MTRFR, SUSD6, COX4I1, TCEA1, RHOB, JUN, SERTAD1, NPEPL1, AP2S1, SLC25A29, USP12, RPS18, NUFIP2, SLC4A1AP, LPAR4, SSPN, SOD3, ROCK2, NSD2, RPS19, TMEM216, ETFB, LONRF1, TRAPPC5, MEIS1, ANXA5, HADHB, ABCF2
Column: 12864_2021_7677_MOESM7_ESM.xlsx-OTMM36_vs_OTMM40-Unnamed_4
Caption: vs 2-year-old adult comparisons, respectively (fold change ≥2; adjusted P value < 0.05) (Table **S3**)  Additional file 7: Table S3. DEGs in seven comparable groups

Genes (1239): UFD1, FABP3, VPS26C, ROCK2, AHSA1, BID, SF3B5, RBM6, CASP6, TACC2, PSAT1, PYROXD2, ANK2, GNG5, PSMG3, ABCA2, PER3, TXNDC9, ALDH7A1, PEX19, PEBP4, SAR1A, SMYD1, DDAH1, MMADHC, DAGLB, BAK1, PRDX5, SUPT6H, PLEKHM2, SRSF7, RHOC, UPF3B, PPP2R5D, TMEM59, SUCLA2, METAP2, ACYP2, SCN1B, ORC1, H2AZ2, LYVE1, CPNE8, PCK2, NSUN5, CHP1, GATB, ATG12, RIOK2, NNT, GLRX2, SMPX, ZFYVE1, SYNE3, SEC14L1, GAPDH, MRPS5, CDH13, TCP1, IFRD1, RPL3L, SNRPB, BNIP3, B3GNT7, QNG1, MRPS18C, FBXO32, KDM5B, RYR1, ECHS1, AP1M1, TXNL1, ABHD14B, HBB, SEL1L, CAPN7, RAB3GAP2, DPP8, TXLNB, ANO5, ACTR1A, PPWD1, TFDP1, KTN1, CAPZB, TNPO3, NSRP1, PRRC2A, ANGPTL4, CREM, ACOX1, WIPI2, PTP4A3, GMEB1, BAG3, RPL3, PDK2, CAPRIN1, FITM1, PPP3CA, FH, UBAP2, CANX, SEC61B, HNRNPA0, TMEM106C, PRKAA2, PDE4DIP, GGNBP2, STAT5B, MYH13, RPS11, PGAM2, NFIX, HSCB, POLR2H, CTSS, MCEE, COL1A1, CNN1, WDR83OS, ME1, SRSF2, SLC25A11, SH3BGR, GYS1, FKBP1B, PBRM1, EXOSC2, CLIP1, MT-ND4, NFYA, C6orf62, YWHAH, MSH6, ANGEL2, ZNF384, ATF4, MKRN1, SMOX, FSTL3, ENOPH1, SEC23IP, CCT6A, TM2D1, SNTA1, CRABP2, SGCB, ENTPD5, ZDHHC2, NRAP, CARNS1, LAMA3, ZFP36, CASK, FSTL1, DPT, AMPD1, GTPBP4, CTSC, RABAC1, SLC37A4, HERC1, SNAP29, CERS5, ARL6IP1, RBM5, FBXO2, IMMT, HADHB, PFDN4, TGFBR1, TIMP1, CACNB1, ARHGEF19, SMG5, LIMS1, MOB4, TECR, NPC1, CTSL, COA8, PARP14, UGDH, MLIP, ACTG1, ACTA1, RABGAP1L, FBP2, TMEM37, OXSR1, NDUFS2, DYNC1H1, AGL, RAB14, FKRP, EIF5B, ACACB, YME1L1, USP34, MYH1, NIPBL, UCP2, ANKMY2, ANK3, TSPAN2, COPG1, SLC16A3, CBX1, GINS3, COG1, PTGR2, RTN4, PPA1, CHMP2B, WDR20, SUPT16H, HMGB3, MON1A, PABPC4, GYG1, KIF21A, LTBP4, CCPG1, SETX, PGP, MEOX1, HSPB1, CAMK2G, DNAJC3, PPDPFL, PERP, NME3, TOX, SLC38A3, PFKM, CPSF3, PEPD, UGP2, MPPED2, TSPAN13, KLHL28, ETFDH, RPP30, SELENOP, CALD1, CTNNB1, MSL3, GID8, AVPI1, KLHL31, BDP1, BPTF, CHADL, ARAP1, HBP1, USP25, SNX11, RAF1, VPS39, EIF4B, IVD, UPRT, DAXX, BCAT1, CLCN1, GOLT1B, PARK7, EPYC, YIPF7, PYGB, TMEM165, PDHA1, HERC4, LGMN, ADGRV1, USP38, CTDSP2, BBOX1, PLAAT2, LMAN2, TRDN, LCP1, SP2, RNF112, RAB6A, PYROXD1, DHRS12, SCRN3, IPO4, AK1, DNM1L, GNL3L, PLEKHA3, TTC5, CPA3, ITGA7, GALE, USP2, LOXL1, ASPM, NMNAT1, PPP1R2, KIF23, SVIL, PPM1B, CUL2, BCHE, ZNF622, ADPRH, UBXN4, CHST11, AIMP1, ADSL, COQ3, UQCRC2, RRP1B, EI24, DKK3, PRKAG2, COL9A1, ART1, ARHGEF2, FBLN1, CKAP2, RSL1D1, CDK13, TSPAN3, SESN2, SRSF4, ASB12, ADH1A, ESD, MYL1, TRIM39, PRKAA1, DAZAP2, AUTS2, HMCN1, TXN2, H3-3A, SNRPF, FUBP3, DPM3, PIEZO1, MRPL13, PSAP, TUBB4B, PECAM1, CRIPT, KPNA2, ATP2A1, MATN4, USP12, SNRPG, SF3A1, OTOS, ANK1, CCNG2, NFATC1, RTCA, ANGPTL7, YIPF4, DENND5A, NUDCD3, RSF1, STRN3, CEBPB, ARHGEF10L, DCAF15, EIF1AX, WDTC1, TMEM35B, EIF4E2, ZP3, PIGH, MIA2, CLINT1, FLNC, COPS7B, VAPA, TNFRSF1A, DYNLRB1, PBXIP1, RHOU, CTSB, DAPK3, MRPL14, NOB1, CNDP2, SRSF11, POLE4, GPD2, PTP4A2, SNRPA1, ACTR10, PPP3R1, SFRP2, MINK1, AAMDC, ARRDC2, SEC31A, GPC5, APP, GNL2, PIK3C2G, DNPH1, PLIN3, VEGFA, PARP10, GDI1, CDC42EP2, RAB5B, NEDD8, MAP2K7, CAMTA1, LRAT, CEP68, TJP1, LSP1, HSP90B1, C17orf67, JMJD1C, RAP1A, NDUFS1, UBE2L3, MYH6, MANSC1, RPRD1A, AMPD3, DECR1, NOLC1, DHFR, RGS10, PLRG1, RBP4, ACO2, DST, CDC7, CCNC, MYOM2, PRKCSH, CDK17, UCKL1, CRYAB, BTG1, GYG2, BMP1, SGCG, U2SURP, SNN, ANKRD27, CDNF, HGS, MYH2, ACADVL, PHF5A, ARHGEF37, COPS2, REV1, EEF1D, EIF5A, LRP4, TNNT1, PPFIA1, TRMT61B, CLEC3B, VPS37B, DLAT, OPTN, CA2, NDUFA2, KLF15, SCARA5, ACADM, ERCC3, PLEKHF2, ZC3H13, CAB39, SH3GLB2, NCOR2, EPDR1, MYOM1, RBM39, PLEKHA7, ARHGAP10, RAB24, HSD17B14, ZSWIM8, EIF2S3, PTHLH, TMEM50A, SCOC, MXRA5, CLIC1, ABCC5, TPCN2, TNFRSF12A, SYPL2, SLC44A3, PSME3IP1, MPI, SFRP1, RMND5A, RGMA, MSTN, PALLD, LRRFIP2, REEP1, SUPT20H, FBXL18, NRDC, ZFYVE27, OMD, RMC1, PMP2, PIM3, NAA15, ILK, RNF31, ADM2, MYH7, MCL1, TBXAS1, MAEA, CUL9, TBCEL, ABRA, FNTA, RHBDD1, HACD1, TMBIM6, RIMBP2, CCNG1, MAP1LC3B, COX6A1, ARPC1A, FOS, TSPYL4, ZNF410, SYNPO, PMEL, ZNG1A, GNG10, PRELID3B, DYSF, PATZ1, EPC1, NAXD, MYOZ3, SMIM30, PPP2R1A, KAT5, TRAPPC3, CWC22, PSMC3, TIGD1, ARHGAP5, VPS13D, GJC1, RAD1, HK1, GTF2A1, PHGDH, F10, ACAD9, CAAP1, ARAF, CLPX, TLE4, CCT4, MBD3, BCL6, SRI, GAS2, OBSCN, ASB5, NEURL2, NUP50, DNAJC1, CCT5, DUSP6, CTXN3, YWHAE, FXYD1, FAM185A, CAPZA2, HSP90AA1, SNW1, PRKAG3, SH3GLB1, POMGNT1, TAF13, PAOX, SRP14, ARRDC3, RABGGTA, MAPKAPK3, MOB3A, BCAP31, IP6K1, TIPARP, TMEM143, BZW1, FBXO8, CDC42EP4, ZMYM2, CCDC43, WASL, ZC3H15, EYA4, MYH8, SULF1, PPIL3, LMOD3, TLN2, GLB1L2, TTC1, MANBAL, CAPN2, PELI2, FBXL3, PISD, COL1A2, DUS1L, PMM2, SOCS3, PRKD1, ERG28, NDUFV1, POLR2L, SRP72, CCDC6, MYOC, HTATIP2, LARS1, THYN1, RCN1, PPL, LSM8, PDPR, METTL3, ASB15, ACTR8, ANAPC7, EPRS1, MST1, MTRF1L, SNRPD1, VCL, IDI1, DHRS3, MAP1LC3A, RIOK3, TDG, JTB, RNPEPL1, PEG10, C11orf98, NRBF2, RAB10, GDI2, SCIN, NTMT2, ARHGAP28, ABHD3, TRIM54, EIF4G3, DDX49, SERPINF1, NRBP1, HIPK2, PLN, P4HA2, DCUN1D5, VAPB, WWP1, SRSF3, MROH1, ETNK1, S100A13, GADD45G, POLE2, PAPOLA, CCDC174, ATP6V1D, PCOLCE2, MMP25, FREM2, TYRP1, HSP90AB1, MAP4, SLC35E4, MACROH2A2, TXNRD3, NUAK1, HAT1, STOM, RCCD1, LRRC20, PRNP, KAT6B, EEF2, STX10, HSPB7, ATP1A2, PI16, RAB1A, PBX1, GAS1, RAB3IP, DNAJA1, MAST2, SLC8A3, OGT, OMA1, PGM5, TSC22D2, COL4A5, PTPRZ1, ACOT1, MICAL2, LIN52, BUB1, POLR2I, UACA, TEKT1, CPOX, MYLK4, IDE, DCTN1, MIA3, GJA5, PGM1, PRDX4, SQOR, HSPA1A, ATG9A, OTULIN, NIPSNAP3A, MED21, USP14, HARS1, INMT, UTP18, HERC2, MAOA, MAD2L1, CAPNS1, SIK2, ANKRD9, UPB1, CENPE, PPM1A, RNF11, KLHL41, COQ8A, CSNK1E, DDIT4L, GTPBP2, IFRD2, TMEM131, POLR3C, PPP1R14B, IGFBPL1, SLC8B1, EIF2D, BZW2, TEX2, ERI1, DOK7, PAIP2B, UBE2R2, DCAF6, FXYD6, FXR2, CREB3L1, KANK1, TRAF4, RNLS, COCH, RANGRF, VCAN, CFAP221, PPID, TATDN3, NGEF, PPIB, VWF, MYCBP, MKX, GPBP1, SMARCA2, MT-ND5, CNMD, SOX30, MFAP2, TIAL1, PMP22, SLC3A2, TOP3B, ATG2B, TNNC1, CRYZ, MAN2A2, PDAP1, BIRC6, BCL2L13, DNAJA2, ATP6V1E1, PFKFB3, CLTB, PSMD13, AZI2, CCT2, NAA25, SERINC1, GCDH, SVBP, TSG101, POLA2, UBR7, CYLD, UMAD1, TBCB, VDAC1, DCAF5, AGPAT1, JMJD4, CEBPD, VTA1, BCLAF3, DNM1, CASQ2, NFS1, MYO18B, PTGFR, HSPE1, MGP, TCERG1, MFAP1, UBE2H, TMPO, PARG, DNAJC17, PLTP, PSME2, PPP1R13L, KCMF1, CKM, CFL1, HBS1L, CKS1B, SYPL1, HYCC1, COPS4, TM9SF3, MRPS6, LDHA, FCN1, PPM1L, MRGBP, UBE4B, VAMP5, R3HDM1, CAPN1, METTL18, SRL, MLF1, HECTD1, PDHX, SLC40A1, ANXA11, PLCD1, RRP12, FBN1, NIPSNAP2, ADAMTS1, EIF2S2, FERMT2, BOK, UCP3, RASSF2, TOP2A, MYBPH, KLHL38, MMP2, TUBA4A, PLIN2, ZHX2, MYO18A, GLUD1, SUCLG2, CRISPLD1, OAT, HSPA4, CLCN5, ZMYND8, SMTNL2, VPS37A, ENTREP1, PMPCB, TRAK1, LAGE3, ARL4C, AP4M1, ULK2, GLG1, GABARAPL2, AKR1B1, CDC5L, ALKBH3, POR, GALNT1, EXOSC3, GALNT18, ALDOA, MAX, AIFM1, GCN1, EPN2, BMPR2, NAPA, IQGAP3, CTSA, KRTCAP2, UBE3C, UBE3A, HDGF, SLC25A12, MYBPC3, ANKRD28, NEB, MYOCD, HOXC10, UBA52, TRIM55, JUND, C4orf46, RRM2, ABCC9, CDKN1C, MTR, TSC2, SCN2B, G3BP1, SEC24C, TP53RK, RAB5C, TMEM14A, GON4L, KLHL7, SHOX, TMED7, CENPW, SYNC, TTN, AP2S1, KDM3B, DLD, DUT, AGAP3, RAC1, PAFAH1B3, ZXDC, POPDC1, RAB32, AMFR, PTPN2, MYOZ1, NT5C3A, HIBADH, ASMT, SURF2, RBM25, WASF2, DCPS, NCAPD3, OBSL1, EXOSC4, RCAN1, SEC22A, TMEM233, OXCT1, CSNK1A1, DFFB, ARL6IP4, PNN, MARCHF7, KRT19, HPRT1, PWP2, ACOT9, GRB7, CNOT3, MLLT11, HSPB8, CACNA2D1, USP4, STBD1, LMO7, FAF1, GPATCH8, PAM, TRIM8, PCCB, KIAA1217, FAU, PDLIM5, SIAH1, GPX7, JARID2, RPS6KB1, RAPGEF1, EIF4G2, MAN2B1, HSPA8, GPS2, PRKG1, RAB7A, MARK3, PCYT1A, LOXL3, GGA3, FLOT2, STK16, DNAJC7, PXDN, MT-ND2, CCT8, LASP1, ANKIB1, CPVL, NEK7, MRPS16, COP1, AGFG1, AP2A2, XRCC6, CAND1, DTD1, SSR3, U2AF1, KEAP1, FNBP4, NFKBIA, ADM, NSA2, SPRY2, AKAP1, ANO1, PLEKHA4, SLC2A4, NDUFA10, AFF3, LBH, MMUT, ASH1L, MAPK6, ERI3, TOP1, TCAP, TAF7, ATRN, DAO, VMA12, TAGLN, ENY2, DNMT1, BTF3L4, BRAP, YLPM1, ABCE1, UBE2A, CRYBG3, RTF1, SLC25A15, BIRC3, PDE4B, LIMD2, GPATCH1, MYL11, PURA, SHISA4, CDC73, TIMP2, NMRK2, PRIM1, ACVR1, S100A10, EDF1, IARS2, HIC1, DNAJC8, COL9A3, NID2, TOB2, TCF15, KYAT1, CNNM3, FAP, MEF2C, CHTF8, TMSB10, SLC2A1, GPD1, TOMM70, MEFV, NCOA4, KAZALD1, PINX1, ST13, PYGM, TYMS, NDUFV2, PPFIBP1, RAB35, GPI, H1-10, NFE2L1, VCF1, CDC37, UBA1, HSPG2, ECI1, TGM1, TUBA8, PAICS, KRAS, UBE2J1, NME4, STIP1, NOP58, TRIM27, SDHC, NANS, DTNBP1, ARL4D, PCMT1, UBB, MYBPC1, SRPK3, PFN1, MAT2A, AFG3L2, LUC7L3, BCKDHB, ZW10, C1QB, UQCRC1, PSMD1, PRKACA, IDH2, SYAP1, TMEM216, MIF, LDHD, GP2, ALDH2, ATP6V1H, KYAT3, BTBD19, POLR2A, SREBF1, GPAT4, SUSD6, CYP51A1, CRP, SAMD11, XPNPEP2, ECPAS, TAF11, STRIP2, CNPY2, TAAR1, PPIC, TUBB4A, PSMC5, PKIA, VWA5A, TUT4, EFCAB10, MKLN1, ARIH2, SH3GL2, RCE1, GLUL, INKA1, CAST, TNNT3, TRMT2A, NOS3, RCN2, ASPSCR1, MYH4, OCIAD2, SPEG, RAB18, ECE1, FRYL, GRWD1, PTGR3, RAD23B, CAV3, ZFC3H1, PLPBP, ATP5F1C, UBL3, TMEM250, ANXA6, ELF2, GPCPD1, TUBA1A, MED6, APCDD1L, MYBPC2, HEATR3, ASB16, RRAS2, TNXB, FRY, UTP23, NDUFS8, ACTA2, TOMM7, USP24, FAM120A, FAM53A, ZMIZ2, RBM12B, THSD4, MLYCD, MIA, PARP3, COX4I2, LSM7, AOC3, FBXO42, ETV4
Column: 12864_2021_7677_MOESM7_ESM.xlsx-OTMM40_vs_OTMM42-Unnamed_4
Caption: vs 2-year-old adult comparisons, respectively (fold change ≥2; adjusted P value < 0.05) (Table **S3**)  Additional file 7: Table S3. DEGs in seven comparable groups

Paper: PMC8138932 (part 1 of 2)
